Paper: PMC9033586 (part 5 of 6)
Source: Rummagene, which extracts columns of genes from supplementary tables. Genes are given as human symbols even where the study used another organism, and not in the table's order.

Column: 41556_2022_866_MOESM4_ESM.xlsx-13-Unnamed_215
Caption: from nine patients with a neoplasm and nodal FL samples from ten patients (Fig. **1**)  Supplementary Tables 1–23
Genes (179): ABCA10 ABCA8 ABCC9 ABI3BP ACTB ADD3 ADIRF AFF3 AHR AKR1C2 AKR1C3 ANGPTL1 ANXA2 ANXA4 AP3S1 APOE ARF5 ARL6IP5 ARRDC3 B2M BGN BMP4 CAV1 CAVIN3 CBR1 CCDC186 CCDC80 CCN1 CCN2 CCN5 CD74 CD99 CES1 CFD CFH CHRDL1 CHURC1 CLEC3B COL1A1 COL1A2 COL3A1 COMT CRIP1 CRYAB CST3 CSTB CTHRC1 CXCL12 CXCL14 CYB5A CYP1B1 DDIT4 DEPP1 DHRS3 DYNLL1 EBF1 EPHX1 F3 FAM13A FAM180B FAP FBN1 FGL2 FHL1 FIBIN FKBP5 FN1 FOS GAS1 GDF10 GNG11 GSC GULP1 HDDC2 HLA-B HLA-C HLA-DPA1 HLA-DRB1 HLA-DRB5 HOXC9 IFI27 IFI6 IFIT1 IFITM1 IGFBP5 ITGB1BP1 ITM2A ITM2B JADE1 JUN KRT10 KRTCAP2 LAPTM4A LGALS1 LGALS3 LRRC17 LUM LY6E MEOX2 MFAP4 MFAP5 MGST1 MGST3 MT1E MT1G MXRA7 MYL12A MYL12B MYL6 MYOC NBL1 NDFIP1 NUCB2 NUPR1 OGFRL1 OLFML2B OMD OSTC PCOLCE2 PDK4 PIGT PIK3R1 PLAC9 PLEKHF1 PLP1 PMP22 PPDPF PPIB PPIC PRRX1 PTEN RAMP2 RBM43 RDH14 REXO2 RHOA RRAS S100A10 S100A11 S100A4 S100A6 SAMHD1 SCP2 SDHD SERF2 SERPINF1 SFRP2 SFRP4 SH3BGRL3 SHOX2 SLPI SMIM14 SMIM19 SNAI2 SPARC SRP9 SSR3 STK17B SVBP THY1 TMSB10 TMSB4X TNFSF13B TPPP3 TSC22D1 TSC22D3 TSKU TSPAN8 TSPO TWIST1 TXNIP USP53 VAMP5 VGLL4 VIT XG ZBTB16 ZFAND5 ZFP36

Column: 41556_2022_866_MOESM4_ESM.xlsx-13-Unnamed_221
Caption: from nine patients with a neoplasm and nodal FL samples from ten patients (Fig. **1**)  Supplementary Tables 1–23
Genes (360): ABCA9 ABCF1 ABL1 ACSL4 ACTN1 ADAMTS1 ADAMTS4 ADM AEBP1 AHI1 AKAP12 AKAP13 AKIRIN1 ALDH1A3 AMD1 ANGPTL2 APOL1 ARC ARFGAP3 ARGLU1 ARID5A ARID5B ARPC5L ATG101 ATP1B3 B4GALT1 B4GALT3 BACH1 BAZ1A BCL3 BHLHE40 BRIX1 BTG3 C11orf96 C1QTNF1 C7 CAMK2N1 CBLB CCDC71L CCDC85B CCL2 CCNL1 CCT2 CCT3 CCT6A CDC42EP4 CDC42SE1 CDKN1A CDV3 CEBPB CEBPD CEBPZ CHD1 CHSY1 CLIP1 CMC2 COL12A1 COL18A1 COL6A1 COTL1 CREM CRISPLD2 CSNK1A1 CSNK1D CSRP1 CTNNAL1 CTSL CXCL2 CXCL3 CXXC5 CYCS CYP26B1 DAB2 DCAF13 DDX18 DDX21 DDX24 DDX27 DDX3X DDX5 DKC1 DNAJA1 DNAJC2 DNTTIP2 EDNRB EFHD2 EIF1B EIF3A EIF3B EIF3J EIF4A1 EIF4G1 EIF5 EIF5A EIF5B ELL ELL2 ELOVL5 EML4 EMP1 EMP2 ENG ENO1 ERF ERRFI1 ETF1 ETHE1 ETS2 FAM20C FAM89A FBL FERMT2 FGF10 FGF18 FGF7 FGFR1 FNDC4 FOSL1 FOSL2 FSTL3 FZD8 GCLM GFPT2 GJA1 GLIS2 GLIS3 GNL2 GNL3 GPATCH4 GPRC5A GPX3 GREM1 GRPEL1 GSPT1 GTPBP4 HAS2 HDGF HIC1 HIVEP1 HLA-E HNRNPAB HNRNPDL HNRNPF HNRNPU HSP90AB1 HSPA9 HSPD1 HSPE1 HSPH1 ICAM1 ID2 IFI16 IFITM2 IGFBP3 IL1R1 IL6 INSIG1 IPO5 IPO7 IRF1 ITGA5 JCHAIN KCTD20 KDM6B KLF16 KLF9 LARP4 LDHA LDLR LITAF LMNA LRRC59 LRRFIP1 MACF1 MAP2K3 MAT2A MCL1 METAP2 METRNL MFHAS1 MGAT1 MIDN MPHOSPH10 MRTO4 MT1A MTHFR MYC NAA15 NABP1 NAMPT NASP NCOA7 NDRG1 NECTIN2 NEGR1 NFATC1 NFIL3 NGFR NIP7 NNMT NOC2L NOLC1 NOP14 NOP16 NOP56 NOP58 NPM1 NR2F1 NR4A1 NR4A3 NUCLEOLIN NXT1 OSMR PA2G4 PABPC4 PAK1IP1 PAPPA PAXBP1 PDE4D PDLIM4 PFDN2 PIM1 PIM3 PITPNB PLAU PLAUR PLEKHA4 PLK3 PLPP3 PLSCR1 PNO1 PNPLA8 PNRC1 POLR1F PPA1 PPIF PPRC1 PRELP PRP4K PRRC2C PRRX2 PTBP1 PTGDS PTMA PTN PTPN1 PTRH2 PTX3 PUM3 PXDC1 RAB21 RALGDS RAN RANBP2 RARA RARRES1 RASD1 RASSF8 RBM39 RBM8A RBMS1 RDH10 REL RELB RGCC RGS16 RHEB RHOQ RHOU RIOK1 RPF2 RRBP1 RRP15 RRS1 RSL1D1 RUNX1 SBNO2 SCML1 SERBP1 SERPINE1 SET SFPQ SGK1 SH3BP5 SH3PXD2A SLC20A1 SLC25A5 SLC2A3 SLC39A14 SLC3A2 SLC4A7 SLC7A2 SMAD3 SMOC2 SNRPB SNRPD1 SOCS3 SOD2 SON SPART SPHK1 SPON2 SPRED1 SPSB1 SPTSSA SRGAP1 SRPX2 SRRM2 SRSF10 SRSF2 SRSF4 SRSF5 SRSF7 STAT3 STK40 SVEP1 SYNCRIP TAF1D TFAM TFRC THBS1 THBS2 TLNRD1 TNFAIP2 TNFAIP6 TNFRSF12A TNFSF14 TOMM40 TOP1 TRA2B TRAF4 TRIB1 TRIP10 TRMT10C TRMT6 TSHZ2 TUBA1C TUBB6 TXLNA TXLNG UAP1 UBE2G2 UGCG UGDH UPP1 USP36 UTP3 VASN VCL VEGFA WDR43 WTAP XBP1 YBX1 YBX3 YWHAG ZC3H15 ZNF331 ZNF593 ZYX

Column: 41556_2022_866_MOESM4_ESM.xlsx-13-Unnamed_226
Caption: from nine patients with a neoplasm and nodal FL samples from ten patients (Fig. **1**)  Supplementary Tables 1–23
Genes (243): ABCA10 ABCA8 ABCC9 ABHD14A ABI3BP ACTA2 ADD3 ADH1B ADIRF AHR AKR1C3 ANGPTL1 APOC1 APOE ARF5 ARL6IP5 ARRDC3 ATP5IF1 ATP5MC2 B2M BGN BLOC1S1 BMP4 CACYBP CAV1 CAVIN3 CBR1 CCDC80 CCN1 CCN2 CCN5 CD74 CDKN1C CDKN2AIP CEP126 CES1 CFH CHD9 CHMP5 CHRDL1 CHURC1 CIRBP CIRSR CITED2 CLEC2B CLK1 COL1A1 COL1A2 COL3A1 COL5A2 COMT COPZ2 CP CREBRF CRIP1 CRYAB CST3 CTSH CTSK CXCL12 CXCL14 CYB5A CYBA CYP1B1 CYP7B1 DAAM1 DDIT4 DEPP1 DNAJB1 DNAJB4 EBF1 EFEMP1 EPHX1 ETFB F3 FAM13A FGL2 FHL1 FIBIN FILIP1L FKBP5 FN1 FOS FTH1 FZD7 GABARAPL2 GAS1 GGT5 GNG11 GULP1 HDDC2 HEBP1 HES1 HLA-B HLA-C HLA-DPA1 HLA-DRB1 HLA-DRB5 HMGB2 HNMT HOXC6 HOXC9 HSPB2 IFI27 IFI6 IFIT1 IFITM1 IGF1 IGFBP5 IL11RA IP6K2 ISCU ITGB1BP1 ITM2A ITM2B JADE1 JUN KCTD12 KRTCAP2 LAPTM4A LAPTM4B LDB2 LGALS1 LGALS3 LRRC17 LRRN3 LUM MAF MAFB MARCKS MEOX2 MEST MFAP4 MFAP5 MGST3 MRPL18 MRPS6 MT1G MXRA7 MYCBP2 MYL12A MYL12B MYL9 MYLIP MYOC NBL1 NDFIP1 NDUFA12 NEXN NFIB NME3 NPY1R NR2F2 NR3C1 NUPR1 OGFRL1 OLFML2B OSTC PALLD PDK4 PDLIM2 PDLIM3 PEX2 PGM5 PHLDA3 PIGP PIK3R1 PIP4P2 PLAC9 PLEKHF1 PLPP1 PMP22 PODN PPDPF PPIB PPIC PRRX1 PTEN RAMP2 RASL11A RBM43 RBP5 RHOB RNF13 RNF146 RRAD RRAS RUNX1T1 S100A10 S100A4 SAMHD1 SARAF SCP2 SDHD SELENOP SELENOW SERF2 SERPINF1 SFRP4 SH3BGRL SHOX2 SLC40A1 SLFN5 SLIT3 SLPI SNAI2 SNX6 SPARC SPRY2 SRP9 SSR3 STK17B SUMO1 SUMO2 TCF4 THY1 TMEM14C TMEM230 TMEM64 TMSB10 TMSB4X TNFSF13B TNRC6B TSC22D1 TSC22D3 TSKU TSPAN8 TSPO TWIST1 TXNIP UQCR10 USP53 VAMP5 VGLL4 VIT VPS28 YPEL3 ZBTB16 ZFAND5 ZFP36 ZFP36L2 ZNF22 ZNF292

Column: 41556_2022_866_MOESM4_ESM.xlsx-13-Unnamed_232
Caption: from nine patients with a neoplasm and nodal FL samples from ten patients (Fig. **1**)  Supplementary Tables 1–23
Genes (195): ABCA9 ABCF1 ABL1 ACSL4 ACTN1 ADAMTS1 ADAMTS4 ADAMTSL2 ADM AHI1 AKAP12 AKAP13 AKIRIN1 ANGPTL2 ANGPTL4 ATP1B3 B4GALT1 BAZ1A BCL3 BHLHE40 BOC BTG1 BTG3 C11orf96 C7 CAMK2N1 CAVIN1 CCDC71L CCL2 CCNL1 CD248 CDC42EP4 CDKN1A CDV3 CEBPB CEBPD CEBPZ CHD1 CHD4 CHSY1 COL12A1 COL18A1 COL5A3 COL6A1 COLEC11 CPVL CREM CRISPLD2 CSRNP1 CSRP1 CTSL CXCL2 CXXC5 CYCS DAB2 DDX21 DDX3X DDX5 DNAJA1 EDNRB EIF3A EIF3J EIF4A1 EIF5 EIF5A EIF5B EML4 EMP1 ENG ETF1 ETS2 FBLN5 FERMT2 FGF10 FGF7 FGFR1 FHL2 FOSL2 FZD8 G0S2 GADD45B GFPT2 GPRC5A GPX3 H3-3B HAS2 HIC1 HNRNPAB HOXA10 HSPA5 HSPD1 ICAM1 ID1 ID2 IER5L IFI16 IGFBP3 IGSF10 IL1R1 IRF1 JCHAIN JUNB JUND KDM6B KLF2 KLF4 LARP6 LDHA LITAF LMNA LRRFIP1 MAFF MAT2A MCL1 METRNL MIDN MTCH1 MYC NABP1 NAMPT NECTIN2 NEGR1 NFIL3 NGFR NHERF2 NNMT NOP56 NOP58 NR2F1 NR4A1 NR4A3 NUCLEOLIN OSMR PA2G4 PCDH9 PDE4D PDLIM4 PFDN2 PI16 PIM1 PIM3 PLAU PLAUR PLEKHA4 PLK3 PNRC1 PTGDS PTMA PTN RALGDS RARA RARRES1 RBMS1 RDH10 REL RGS16 RNF145 RRBP1 RSPO3 SERBP1 SERTAD1 SFRP1 SH3BP5 SH3PXD2A SLC2A3 SLC4A7 SLC7A2 SMOC2 SOCS3 SOD2 SPART SPON2 SRPX2 SRRM2 SRSF5 SRSF7 STAT3 SVEP1 TCF25 THBS1 TNFAIP2 TNFAIP6 TNFRSF12A TNNT3 TOP1 TRIP10 TSHZ2 UAP1 UGCG VASN VCL VEGFA WDR43 YBX3 ZNF331

Column: 41556_2022_866_MOESM4_ESM.xlsx-13-Unnamed_237
Caption: from nine patients with a neoplasm and nodal FL samples from ten patients (Fig. **1**)  Supplementary Tables 1–23
Genes (119): ABCA8 ABCC9 ABI3BP ADD3 ADIRF AHR ANGPTL1 AOX1 APOC1 APOE AR ARRDC3 B2M BGN BMP4 CAV1 CAVIN3 CCDC80 CCN1 CCN2 CCN5 CD74 CFH CHRDL1 CLU COL1A1 COL1A2 COL3A1 CP CRIP1 CRYAB CST3 CXCL12 CYB5A CYBRD1 CYP1B1 DAAM1 DDIT4 DEPP1 EBF1 EPHX1 F3 FAM13A FAP FGL2 FIBIN FKBP5 FN1 FZD7 GADD45A GAS1 GLUL GNG11 GULP1 HLA-B HLA-C HLA-DRB1 HMGB2 IFI27 IFI6 IFITM1 IGFBP5 ITM2A JADE1 KRTCAP2 LAPTM4A LGALS3 LRRC17 LRRN3 MAFB MEOX2 MFAP4 MFAP5 MT1E MT1X MXRA7 MYL12A NBL1 NDFIP1 NPY1R OGFRL1 OSR1 PDK4 PDLIM3 PHLDA1 PIK3R1 PLAC9 PODN PPIC PRRX1 PTEN RBP5 S100A10 S100A4 SAMHD1 SCARA5 SCP2 SERPINF1 SFRP4 SH3BGRL SHOX2 SLC38A2 SNAI2 SPARC STK17B SYNPO2 TMSB4X TNFSF13B TSC22D1 TSC22D3 TSKU TSPAN8 TSPO TWIST1 TXNIP USP53 ZBTB16 ZFAND5 ZFP36

Column: 41556_2022_866_MOESM4_ESM.xlsx-13-Unnamed_243
Caption: from nine patients with a neoplasm and nodal FL samples from ten patients (Fig. **1**)  Supplementary Tables 1–23
Genes (289): AAK1 ACADVL ACTN1 ADAMTS4 AHI1 AKAP13 AKIRIN1 ALDH1A3 ANGPTL4 AP2S1 APCDD1 APLNR APOD ARID5A ARPC2 ARPC5L ASAP1 ATF4 ATG101 ATP1B3 ATP6V0B B4GALT1 BAZ1A BCAR1 BCL3 BHLHE40 BMP8B BTG3 BUD31 BZW1 C11orf96 C1orf56 CA2 CAMK2N1 CCL2 CCND1 CCNL1 CD248 CDC42EP5 CDC42SE1 CDKN1A CEBPB CFD CFL1 CH25H CHD1 CHSY1 CLIC1 CNN1 COL4A1 COL4A2 COL5A3 COL6A1 COL6A2 COQ10B CREB5 CREM CRISPLD2 CSNK1A1 CSRNP1 CTSC CXCL2 CXCR4 CXXC5 CYCS CYP7B1 CYSLTR2 DAXX DDX18 DDX21 DDX3X DDX5 DNAJA1 ECE1 EFHD2 EGR2 EGR3 EIF1 EIF3J EIF4A1 EIF5 EMILIN1 ERF ERRFI1 ETF1 ETHE1 EVA1B F5 FAM20C FAM43A FAT1 FKBP1A FOSL2 FOXC1 FOXC2 FRMD4A FSTL3 GFPT2 GGCT GSTP1 HAS1 HAS2 HBEGF HDGF HES4 HEYL HIC1 HIF1A HNRNPAB HSP90AA1 HSPD1 HSPE1 HSPH1 IER2 IER3 IER5L IFI16 IGFBP4 IL1R1 IL32 IL33 IMPA2 IRF1 ISOC2 ITGA11 ITM2A ITM2C ITPRIP JCHAIN JUNB KCTD20 KDM5B KDM6B KIF5B KLF10 LAMP5 LARP6 LDHA LGALS1 LITAF LMNA LMO2 LRRC8A LZTS1 MAFF MAFG MAP2K3 MAP7D1 MAPKAPK2 MARCKSL1 MAT2A MATN2 MCAM MCL1 METRNL MIDN MLXIP MPRIP MRC2 MYC NAMPT NCALD NCOA7 NDRG1 NDUFAB1 NDUFB2 NECTIN2 NFIL3 NFKBIZ NGFR NME1 NNMT NOP56 NR4A1 NR4A2 NR4A3 NTM NXT1 OAF P4HB PABPC4 PBX1 PDE4D PDE7B PDLIM4 PFDN2 PHLDA2 PIM1 PIM3 PLA2G5 PLAUR PLK3 PLXDC1 POLR2A POMP POSTN PPFIBP1 PPP1R14A PPP1R15B PPP2CA PRKAR2A PSMD7 PSMD8 PTP4A1 PTPA PTPN1 PTPRE PUF60 PXDC1 PXDN RAN RARA RARRES1 RASSF1 RBP1 REL RELB RGS4 RHOC RHOQ RNF145 RNF24 RRBP1 SAT1 SCN7A SELENOK SERPINE1 SERTAD1 SFRP4 SH3BP5 SIRAL2 SLC25A5 SLC3A2 SNRPB SOCS3 SOCS5 SOX4 SOX9 SPATA2L SPHK1 SPON2 SQSTM1 SRSF2 SRSF3 SRSF5 SSBP4 STAT3 TAGLN2 TAMALIN THBS1 THBS4 TIMP1 TMED9 TMEM165 TMEM263 TNFAIP3 TNFAIP6 TNFRSF12A TNIP2 TOB2 TOP1 TPM4 TRIB1 TSPAN5 TSPAN8 TUBB4B TUBB6 TXNL4A TYMP UAP1 UBC UBE2M UBE2S UGCG UPP1 UTP11 VASN VASP VEGFA VMP1 VSIR WDR43 XBP1 YBX3 YIF1A ZFAND6 ZNF331 ZNF593 ZNHIT1

Column: 41556_2022_866_MOESM4_ESM.xlsx-13-Unnamed_248
Caption: from nine patients with a neoplasm and nodal FL samples from ten patients (Fig. **1**)  Supplementary Tables 1–23
Genes (64): ANKRD29 ANXA1 CCDC3 CD44 CD81 CFH CXCL12 CYP1B1 DEPP1 DPT EBF1 EPHX1 FAM13A FAM13C FKBP5 FOS FZD7 GPNMB GSN HLA-C ITGA8 JUN LAPTM4A LHFPL6 MEF2C MT-CO1 MT-CO2 MT-CO3 MT-CYB MT-ND1 MT-ND2 MT-ND4 MT1M MYL9 MYLK NEXN NFIB NR2F2 NRP1 PALLD PDK4 PIK3R1 PRRX1 PTEN PTN RHOB S100A4 SELENOP SERPING1 SHOX2 SLC38A2 SNAI2 SOD3 SUCNR1 TIMP2 TIMP3 TMEM119 TMSB4X TSC22D1 TSC22D3 TXNIP VIM ZBTB16 ZFP36

Column: 41556_2022_866_MOESM4_ESM.xlsx-13-Unnamed_254
Caption: from nine patients with a neoplasm and nodal FL samples from ten patients (Fig. **1**)  Supplementary Tables 1–23
Genes (138): ABCF1 ADAMTS4 ADAMTS9 AHI1 AKAP12 AKAP13 ANGPTL2 ANGPTL4 ATG101 ATP1B3 B4GALT1 BCAR1 BCL3 BHLHE40 C11orf96 C7 CAMK2N1 CCDC80 CD248 CDC42EP1 CDC42EP2 CDC42EP4 CHD1 CHSY1 COL1A1 COL4A1 COL6A1 COL6A2 CREM CRISPLD2 CTBP2 CXCL2 CXXC5 DAB2 DCN DDX21 ECE1 EIF3B EIF5 EIF5A EML4 FBLN1 FSTL3 G0S2 GSPT1 HES4 HEYL HIC1 HIF1A HIPK2 HSPA12A HSPG2 IER3 IFI16 IGFBP4 IGFBP6 IL1R1 IL6 JCHAIN KCTD20 KDM5B KDM6B LDHA LITAF LMNA LRRC32 LTBP4 LUM LZTS1 MAP2K3 METRNL MGP MIDN MPRIP MTHFR NAMPT NCOR2 NECTIN2 NFE2L2 NFIL3 NGFR NIBAN2 NNMT NR4A1 NR4A2 NR4A3 OSMR PA2G4 PDE4B PDGFA PDGFRB PFDN2 PIM1 PIM3 PLAGL1 PLAU PNO1 PPP1R18 PRPF38B PTN PTP4A1 PTPN1 RANBP2 RARA RASSF1 REL RHOC RRBP1 RUNX1 SBNO2 SEMA4C SH3BP5 SH3PXD2A SLC2A3 SMAD3 SPON2 SRRM2 SRSF11 SRSF5 ST3GAL1 TIMP1 TMEM158 TNFAIP2 TNFRSF12A TNFRSF1A TNIP2 TOMM40 TRIB1 TSHZ2 TXLNA UAP1 UGCG UPP1 USP7 VEGFA YBX3 ZCCHC24 ZNF331

Column: 41556_2022_866_MOESM4_ESM.xlsx-13-Unnamed_259
Caption: from nine patients with a neoplasm and nodal FL samples from ten patients (Fig. **1**)  Supplementary Tables 1–23
Genes (119): ABCC9 ACTA2 ACTB ADAMTS5 AGTR1 ANGPTL1 ANKRD29 APOLD1 ARHGAP10 ARID5B ARPC5 ART4 B2M BLOC1S1 BMP2 CAV1 CAV2 CCL19 CCL21 CCN1 CCN2 CD44 CDH6 CFL2 CITED2 CRYAB CSRP1 CTSH CXCL12 CYP1B1 DAAM1 DHRS7 DNAJB4 DSTN ENAH EPHX1 ESAM FAM162B FHL5 FILIP1L FKBP5 FRZB FTH1 GBP1 GUCY1A2 HLA-B HLA-C HLA-F HNMT HOPX ID4 IFI27 INSIG2 IRF8 JADE1 JAG1 JUN KLF6 LAPTM4A LBH LIN7A LMOD1 LONRF1 LRRC17 MEOX2 MT-CO1 MT-CYB MT-ND2 MYH11 MYL12A MYL6 MYL9 MYLK NBL1 NEXN NPY1R PALLD PDLIM1 PDLIM7 PIK3R1 PLAC9 PLN PLPP1 PPP1R12A PPP1R12B PRKAR2B PRRX1 PTEN PTK2 RABGAP1 RAMP3 RAPGEF5 RASL11A RBP5 RERG RHOB ROCK1 RRAD SAMHD1 SLC38A2 SPECC1 SPRY2 STEAP4 SYNPO2 TACC1 TES TGFB1I1 TMEM176A TMEM176B TMSB4X TNC TPM1 TPM2 TSC22D1 TSC22D3 TWIST1 ZBTB16 ZFAND5 ZFP36

Column: 41556_2022_866_MOESM4_ESM.xlsx-13-Unnamed_265
Caption: from nine patients with a neoplasm and nodal FL samples from ten patients (Fig. **1**)  Supplementary Tables 1–23
Genes (108): ADAMTS1 ADAMTS4 ADAMTS9 ADAP2 AGO2 AKAP12 ANGPT2 ANGPTL4 ANKRD11 ATP1B3 BHLHE40 C11orf96 CAMK2N1 CCL2 CD248 CD36 CDH11 CFD CHD4 COL1A1 COL3A1 COL4A1 COL4A2 COL5A3 COL6A1 COL6A2 COL9A1 CREM CRISPLD2 CTBP2 ECE1 EIF4G2 FAM107B FGFR1 FRMD3 GADD45B GCC2 GJA4 GPAT2 GPR4 GRK5 GTF2I H4C3 HES4 HEYL HIC1 HIPK2 IFIT2 IMPA2 JCHAIN LDHA LIMS1 LRRC32 LZTS1 MAP4K4 MGLL MPRIP NFE2L2 NGF NR4A1 NR4A2 OAZ2 PBX1 PC PDGFA PDGFRB PLCE1 PMEPA1 PRSS23 PTH1R PTP4A2 PTP4A3 PTPRE RASD2 RASSF1 RBM39 RBP1 REL RHOQ RNF24 RRBP1 S1PR3 SERBP1 SH3PXD2A SLC25A4 SLC2A3 SMTN SON SPARC SPNS2 SPTBN1 SRRM2 TBX2 TBX3 TCAF1 TJP1 TLN1 TPPP3 TRA2B TSHZ2 TTYH1 UGCG WNT6 YBX3 YPEL2 ZFP36L1 ZFP36L2 ZNF331

Column: 41556_2022_866_MOESM4_ESM.xlsx-13-Unnamed_270
Caption: from nine patients with a neoplasm and nodal FL samples from ten patients (Fig. **1**)  Supplementary Tables 1–23
Genes (98): ACTA2 ACTB ACTG1 ADIRF AGTR1 ANGPT1 ANKRD29 ANXA1 APOE ARID5B ARPC5 AVPR1A B2M BCL6 BTF3 CAV1 CAV2 CAVIN3 CCN1 CCN2 CD81 CITED2 CNGA1 CPM CRYAB CSRP1 CST3 CTDSPL DSTN EEF1B2 EGFL6 EIF3H FAM162B FAU FILIP1 FILIP1L FKBP5 FRZB GNG5 GPM6B HLA-B HOPX HSDL2 ID4 IFI27 IFITM1 INPP4B JADE1 LAPTM4A LBH LRRC17 MAP1B MAP3K7CL MEOX2 MGST2 MGST3 MT-ND2 MT1E MT1M MTHFD2 MYL12A MYL9 NET1 NEXN PCOLCE PFN1 PHLDA1 PLAC9 PLN PMP22 PRKAR2B PROCR PRRX1 RAPGEF5 RASL11A RERG RERGL RRAD S100A11 S100A4 S100A6 SERPINF1 SLC38A11 SLC38A2 SPARCL1 STEAP4 SUCNR1 SWAP70 TAGLN TIMP3 TMSB4X TPM1 TSC22D3 TSPO TUBA1C WFDC1 ZBTB16 ZFP36

Column: 41556_2022_866_MOESM4_ESM.xlsx-13-Unnamed_276
Caption: from nine patients with a neoplasm and nodal FL samples from ten patients (Fig. **1**)  Supplementary Tables 1–23
Genes (160): AAK1 ADAMTS1 ADAMTS4 ADAMTS8 ADAMTS9 AEBP1 AKAP12 ANGPTL4 ANXA2 ATP1B3 AXL BCL3 C11orf96 C1R CCDC71L CCDC80 CCL2 CCL8 CD248 CD9 CDC42EP1 CDC42EP4 CDC42SE1 CDKN1A CFD CHD1 CHSY1 CKB COL18A1 COL1A1 COL4A1 COL4A2 COL6A1 COL6A2 CREM CRISPLD2 CSNK1E CSPG4 CXXC5 DDX21 DGKD ECE1 EDNRB EIF3J EMP2 EPB41L2 ERF ESYT2 FAM107B FBLIM1 FHL2 FLNA FLOT1 FOSL2 FOXC1 FSTL3 GADD45A GADD45B GJA4 GPR4 GPX3 GUK1 H4C3 HES4 HEYL HIF1A HIPK2 HRH2 IER3 IFI16 IFITM2 IFITM3 IGFBP4 IGFBP6 IL1R1 IRF2BPL JCHAIN KAZN KCTD20 KDM6B KIAA0040 LDHA LDLR LITAF LMNA LRRC10B LRRC32 LRRFIP1 MAP1LC3A MAPKAPK2 MARCKS MIDN MSN MYH11 MYH9 NAMPT NFE2L2 NFIC NFIL3 NGF NHERF2 NNMT NR4A3 OSMR PDGFA PDGFRB PDK4 PHLDA2 PHLDA3 PIM3 PLEC PLEKHA4 PLEKHO1 PLSCR1 PPP1R18 PTP4A3 RAB20 RARA RASSF1 RBM39 RBMS1 REL RGS16 RRBP1 S100A10 SELENOM SH3BP5 SH3PXD2A SLC25A4 SLFN11 SMTN SOCS2 SOCS3 SPTBN1 SRRM2 SSBP3 STOM SYNM SYNPO TBX3 TFPI TGFBI THBS1 TIMP1 TLN1 TMOD3 TNFRSF12A TNFRSF1A TNIP2 TP53I11 TPM3 TPM4 TUBB6 TYMP UAP1 UGCG YBX3 ZCCHC24 ZNF331 ZNF503

Column: 41556_2022_866_MOESM4_ESM.xlsx-13-Unnamed_281
Caption: from nine patients with a neoplasm and nodal FL samples from ten patients (Fig. **1**)  Supplementary Tables 1–23
Genes (137): ACTA2 AKAP13 AMIGO2 ANKRD29 APOE APOLD1 ARID5B ARPC1A ARPC5 ATF3 ATP5MC2 BTF3 C12orf57 CAV1 CAV2 CCN1 CCN2 CDH6 CHCHD10 CITED2 CNGA1 COBLL1 CPE CPM CRIP1 CRTAP CRYAB CTDSPL CTTNBP2 DNAJB4 DUSP1 EEF1A1 EEF1B2 EIF3E EIF3F EIF3H EIF3K EIF3L FAM162B FAU FBXL13 FHL5 FILIP1 FILIP1L FKBP5 FOS FOSB FOXC2 FOXN2 FXYD1 GADD45G GJC1 GLUL GTF2B HAPLN2 HES1 HIGD1B HLA-B HOPX HSDL2 ID1 ID3 IFI27 IFITM1 INPP4B JADE1 JUN KCNA5 KCNE4 LBH LDHB LGALSL MAP3K20 MAP3K7CL MEF2C MGST2 MT-CO1 MT-CO2 MT-ND2 MTHFD2 MYLIP NACA NEXN NPY1R NTF3 NUDT4 PDCL3 PDE5A PER1 PHB2 PHLDA1 PICALM PIK3R1 PLN PPP1CB PRRX1 PTEN PTN RABGAP1 RACK1 RAP2A RAPGEF5 RASL11A RERG RERGL RGCC RHOB ROCK1 SDHD SERPINF1 SERPINI1 SERTAD3 SLC25A5 SLC25A6 SLC38A11 SLC38A2 SMIM3 SPECC1 SPRY2 SWAP70 SYPL1 TENT4B TIMP3 TIPARP TMEM51 TSC22D1 TSC22D3 TSPAN8 TUBA1C UBB UBE2S UQCRB UQCRH WBP4 ZBTB16 ZFAND5 ZFP36

Column: 41556_2022_866_MOESM4_ESM.xlsx-13-Unnamed_287
Caption: from nine patients with a neoplasm and nodal FL samples from ten patients (Fig. **1**)  Supplementary Tables 1–23
Genes (75): ACTN1 ADAMTS1 ADAMTS9 AKAP12 ANGPTL1 ANGPTL4 ATP1B3 BHLHE40 C11orf96 CCL2 CDC42EP1 CDKN1A CFD CKB CNN1 COL18A1 CREM CRISPLD2 CSPG4 CSRNP1 CSRP1 CXXC5 ECE1 EMILIN1 FAM107B FLNA GADD45B GPR4 H4C3 HES4 HEYL HRH2 HSP90AA1 HSPB1 IER5L IGFBP4 IGFBP5 IRF1 IRF2BPL ITGA8 JCHAIN JUNB KANK2 KCNMA1 KLF10 LDHA LMNA LRRC10B MAFF MIDN MYH11 NFIL3 NR4A1 PDGFRB PHLDA2 PHLDA3 PPP1R14A PTP4A3 RBM39 SELENOM SH3PXD2A SLC25A4 SMTN SOCS3 SRSF3 STAT3 SYNM TAGLN TBX3 TLN1 TNS1 TPM4 YBX3 ZNF331 ZNF503

Column: 41556_2022_866_MOESM4_ESM.xlsx-13-Unnamed_292
Caption: from nine patients with a neoplasm and nodal FL samples from ten patients (Fig. **1**)  Supplementary Tables 1–23
Genes (87): ANKRD29 APOE ARID5B ARPC5 ATP5MC2 B2M BTF3 C12orf57 CAV1 CAV2 CCN1 CCN2 CPE CPM DUSP1 EEF1A1 EEF1B2 EIF3E EIF3H EIF3K FAU FILIP1 FKBP5 FOS FOXC2 GADD45G GPNMB HAPLN2 HIGD1B HLA-B HLA-C HOPX IFI27 IFITM1 INPP4B KCNA5 KCNE4 LAPTM4A LBH LDHB MAP3K7CL MGST2 MIF MT-CO2 MT-ND2 MTHFD2 MYL12A MYLIP NACA NEXN NFKBIA NPY1R NUDT4 PCOLCE PDE5A PHB2 PICALM PLN PPIA PRRX1 PTN RACK1 RAPGEF5 RASL11A RERG RERGL RGCC RRAD SDHD SERPINF1 SLC25A5 SLC25A6 SLC38A11 SLC38A2 SMIM3 SOX4 SYPL1 TGFBR2 TIMP3 TIPARP TMEM204 TSC22D1 TSC22D3 TUBA1C UBA52 ZBTB16 ZFAND5

Column: 41556_2022_866_MOESM4_ESM.xlsx-13-Unnamed_298
Caption: from nine patients with a neoplasm and nodal FL samples from ten patients (Fig. **1**)  Supplementary Tables 1–23
Genes (61): A2M ADAMTS4 C11orf96 C1R C3 C7 CALD1 CAMK2N1 CCL2 CD200 CDC42SE1 CHD1 COL6A1 CPXM2 CRISPLD2 CXXC5 DAB2 DDX21 DDX5 EFEMP1 EIF3J EIF4A1 EMP1 ENG FAM20C FBLN5 GFPT2 IFI16 IFITM2 IGFBP3 IGFBP7 JCHAIN LMNA NAMPT NCOA7 NEGR1 NFIL3 NGFR NNMT NR4A1 OSMR PDE4D PIM1 PLAU PTN PTX3 RARRES1 RBMS1 REL RGS16 RRBP1 SH3BP5 SPON2 SRSF5 STK40 THBS1 TNFAIP2 TNFRSF12A TSHZ2 UGCG VASN

Column: 41556_2022_866_MOESM4_ESM.xlsx-13-Unnamed_303
Caption: from nine patients with a neoplasm and nodal FL samples from ten patients (Fig. **1**)  Supplementary Tables 1–23
Genes (40): ABI3BP APOE B2M CCL19 CCL21 CIRBP COL1A1 COX6C CTSH CYP1B1 DDIT4 EPHX1 FAM13A FKBP5 FOS HLA-B HLA-C HNRNPA1 IGFBP5 IL11RA ITGA8 JUN LAPTM4A LRRC17 MAFB MFAP4 MT-CO1 NBL1 PDK4 PIK3R1 PMEPA1 PRRX1 PTEN RHOB SHOX2 TSC22D1 TSC22D3 TXNIP VAMP5 ZBTB16

Column: 41556_2022_866_MOESM4_ESM.xlsx-13-Unnamed_309
Caption: from nine patients with a neoplasm and nodal FL samples from ten patients (Fig. **1**)  Supplementary Tables 1–23
Genes (5): CALM2 LTF MARCKS PDLIM4 SLAMF1

Column: 41556_2022_866_MOESM4_ESM.xlsx-13-Unnamed_314
Caption: from nine patients with a neoplasm and nodal FL samples from ten patients (Fig. **1**)  Supplementary Tables 1–23
Genes (15): APOE CCL19 CCL21 DNAJB1 DUSP1 FOS FOSB HSPA1A JUN JUNB MYL9 PLPP1 TSC22D1 ZFP36 ZFP36L2

Column: 41556_2022_866_MOESM4_ESM.xlsx-15-Unnamed_1
Caption: from nine patients with a neoplasm and nodal FL samples from ten patients (Fig. **1**)  Supplementary Tables 1–23
Genes (70): ACE ADRA2C AKAP13 AOPEP ARHGAP4 ATP13A3 ATP1B3 ATP8B1 CCDC3 CHD3 CLDN15 CLIC3 CLIC5 COL4A1 COL6A2 CYP1B1 DNAJA1 DNAJB1 DYNC1LI2 EFNA1 EFNB2 ENG GFOD1 GJA4 HEG1 HES1 HES5 HLA-DPB1 HSP90AA1 HTRA1 IER5 IL3RA IRF1 ITGA9 ITPRID2 JAG1 JAG2 LIMS2 LYL1 MAP1B MAP4 MCTP1 MECOM MMP2 MSX1 MYO10 NEBL NFKBIA NHERF2 NR4A2 NUDT4 PDGFB PIK3C2B PLK2 PPP1R15A PREX1 PREX2 PTP4A3 RDX RSRP1 S100A4 SAT1 SEMA3G SEZ6L2 SMC6 SPARC TBC1D1 TNFRSF4 VCAM1 WARS1

Column: 41556_2022_866_MOESM4_ESM.xlsx-15-Unnamed_8
Caption: from nine patients with a neoplasm and nodal FL samples from ten patients (Fig. **1**)  Supplementary Tables 1–23
Genes (46): ABL2 ADAMTS6 AKAP13 ATF3 ATP8B1 C2CD4B CCDC3 CD74 CLDN15 DNAJA1 DNAJB1 EFNB2 ELMO1 ENG FABP4 HES1 HLA-DPB1 HLA-DRA HSP90AA1 HSPG2 HSPH1 IL3RA IRF1 JAG1 MAFF MAP1B MAP4 MCTP1 MECOM MMP2 MSX1 NES NFKBIA NR4A2 PGRMC2 PLK2 PPP1R15A PTP4A3 RDX RSRP1 SAT1 SEMA3G SOX4 SPAG9 SRSF3 ZC3HAV1

Column: 41556_2022_866_MOESM4_ESM.xlsx-15-Unnamed_15
Caption: from nine patients with a neoplasm and nodal FL samples from ten patients (Fig. **1**)  Supplementary Tables 1–23
Genes (68): ABL2 ADAMTS6 AKAP13 APOL1 ATP1B3 BTN3A2 CCDC3 CD74 CDH13 CFH CLDN15 CLIC5 COL18A1 COL4A1 COL4A2 DST EFNB2 ENG EVA1B FABP5 FBN1 FILIP1 GBP1 GBP2 GBP4 GJA4 GOLM1 HECW2 HEG1 HEY1 HLA-DMA HLA-DMB HLA-DPA1 HLA-DPB1 HLA-DQA1 HLA-DQB1 HLA-DRA HSPB1 HSPG2 HSPH1 IGFBP3 IL6ST IRF1 ITGA9 JAG2 LAMA4 LAMB1 LMNA LPP MAP1B MCTP1 MMP2 NHERF2 NUAK1 PHACTR4 PTP4A3 RAB31 RCAN1 RDX REST RGS16 RSRP1 S100A4 SPARC TAP1 TNFRSF4 VWA1 WARS1

Column: 41556_2022_866_MOESM4_ESM.xlsx-15-Unnamed_22
Caption: from nine patients with a neoplasm and nodal FL samples from ten patients (Fig. **1**)  Supplementary Tables 1–23
Genes (21): AVPR2 CD99 COL15A1 COL18A1 COL4A1 COL4A2 HSPA8 HSPG2 HTRA1 LAMB1 LAMC1 LOX LY6H MYO5A PGF PRCP PXDN RGS16 SPARC TBCD VWA1

Column: 41556_2022_866_MOESM4_ESM.xlsx-15-Unnamed_29
Caption: from nine patients with a neoplasm and nodal FL samples from ten patients (Fig. **1**)  Supplementary Tables 1–23
Genes (50): ACE BTN3A2 CD74 CLDN15 COL15A1 COL18A1 COL4A1 COL4A2 CTNNAL1 CYB561 DGKE EFNB2 ENG FOXP1 GASK1B GBP4 HEG1 HLA-DPB1 HLA-DQA2 HLX HSPB1 HSPG2 HTRA1 IRF1 ITIH5 ITPRID2 JAG2 KLF13 LAMA4 LFNG LIMS2 LRRFIP1 MAP1B MEF2A MLEC NHERF2 NKTR NUAK1 PARP14 PHACTR4 PODXL PRCP RDX RNF213 RSRP1 SOX4 SPARC TGM2 TNFSF10 VWA1

Column: 41556_2022_866_MOESM4_ESM.xlsx-15-Unnamed_36
Caption: from nine patients with a neoplasm and nodal FL samples from ten patients (Fig. **1**)  Supplementary Tables 1–23
Genes (84): ABL2 ACE ACVRL1 ANKRD65 ARL4C BIRC3 CALCRL CAVIN3 CD74 CLDN15 COL15A1 COL18A1 COL4A1 COL4A2 COL6A2 CREBRF CSRP2 CTNNAL1 CTSZ CYP1B1 DDX3Y DGKE EFNB2 ENG EVA1B EXOC3L2 FCN3 FGD6 FOXP1 GBP1 GBP4 GJA4 GLUL HEG1 HLA-DPA1 HLA-DPB1 HLA-DQA2 HLA-DRA HLX HSPG2 HTRA1 ICAM1 ICAM4 ITGB4 ITIH5 JAG2 KLF13 LAMB1 LIMS2 LRRFIP1 MAP1B MARCKS MEF2A MEOX2 MLEC MYH11 NHERF2 NR4A2 NUAK1 OPTN PARP14 PHACTR4 PODXL PRCP RAMP3 RCAN1 RDX RNF213 SAT1 SELE SIPA1L2 SKIL SLC6A6 SLFN5 SOX4 SPARC TAPBP TBX3 THY1 TNFAIP2 TNFSF10 TYMP VWA1 YPEL2

Column: 41556_2022_866_MOESM4_ESM.xlsx-15-Unnamed_43
Caption: from nine patients with a neoplasm and nodal FL samples from ten patients (Fig. **1**)  Supplementary Tables 1–23
Genes (32): ACVRL1 ANKRD65 CAVIN3 CD36 COL15A1 COL18A1 COL4A2 CST3 CTNNAL1 CYP1B1 DDX3Y ENG EXOC3L2 HEG1 HLA-DPB1 HLA-DQA2 HSPG2 ICAM4 ITIH5 MLEC NHERF2 PHACTR4 PRCP RCAN1 SELE SELENOM TCIM TGM2 THY1 TNFAIP3 UBD VWA1

Column: 41556_2022_866_MOESM4_ESM.xlsx-15-Unnamed_50
Caption: from nine patients with a neoplasm and nodal FL samples from ten patients (Fig. **1**)  Supplementary Tables 1–23
Genes (38): ACE ANKRD65 CALD1 CAVIN3 CD36 COL15A1 COL4A1 COL4A2 COL5A2 CTNNAL1 CYP1B1 DNAJB1 ENG EXOC3L2 FABP4 H4C3 HEG1 HLA-DPB1 HLA-DRA HSPA1A HSPB1 HSPH1 HTRA1 INSR IRF1 ITIH5 LBH LIMS2 MLEC NHERF2 PHACTR4 RDX RSRP1 SELE SELP TCIM TGM2 VWA1

Column: 41556_2022_866_MOESM4_ESM.xlsx-15-Unnamed_57
Caption: from nine patients with a neoplasm and nodal FL samples from ten patients (Fig. **1**)  Supplementary Tables 1–23
Genes (6): CD74 EEF1D HLA-DPB1 HLA-DRA MLEC VIM

Column: 41556_2022_866_MOESM4_ESM.xlsx-15-Unnamed_64
Caption: from nine patients with a neoplasm and nodal FL samples from ten patients (Fig. **1**)  Supplementary Tables 1–23
Genes (50): ADCY4 ANKRD65 ARHGDIB AVPR2 CLDN15 CLK1 COL15A1 COL4A2 CSRP2 CTSS DDX17 ENG FBN1 FKBP1A GBP4 GOLGB1 GPR146 H4C3 HEG1 HLA-DPB1 HSPB1 HSPG2 HTRA1 ICAM4 KLF13 LBH LFNG LIMS2 LYL1 MEOX2 MKNK2 MYLIP MYLK NHERF2 NPC2 NR2F2 OPTN PHACTR4 PNRC1 RNF213 RSRP1 SELENOM SLFN5 SOX4 TYMP VAMP5 VAT1 VCAN VWA1 YPEL3

Column: 41556_2022_866_MOESM4_ESM.xlsx-16-Unnamed_1
Caption: from nine patients with a neoplasm and nodal FL samples from ten patients (Fig. **1**)  Supplementary Tables 1–23
Genes (124): A2M ADM AFDN ALDH3A2 ANGPT2 APLP2 APOD APOL3 ARID1B ARID4A ARL6IP1 BAMBI BAZ2B BCAR3 BLCAP BTN3A2 BTN3A3 C6orf141 CD74 CDH13 CEP68 CLEC2B CNTRL CREBRF CSGALNACT1 CSRP2 CTSH DDX17 DEPP1 EFNA1 EFNB2 ENTREP1 FAM171B FAXDC2 FGD6 FHL2 FLRT2 FMOD FN1 FOXC2 GBP4 GDF10 GIMAP1 GIMAP4 GIMAP8 GJA4 GTF2I HLA-A HLA-B HLA-C HLA-DMA HLA-DQB1 HLA-DRA HLA-E ID2 IL3RA ITPRID2 KDR KMT2A LAMA4 LFNG LIFR LIMS1 LMO4 LYL1 MAN1A1 MARCKS MATN2 MEIS2 MIS18BP1 MPHOSPH8 MYCBP2 NEXN NR2F2 ODF2L PARP14 PBX1 PCLO PCMTD1 PIK3IP1 PLAAT4 PLCXD3 PLVAP PNISR PNRC1 PRCP PSMB8 PSMB9 PYCARD RAB11FIP1 RASGRP3 RASSF9 RNF213 RSBN1L RSRP1 RUNX1T1 SGIP1 SH3BP5 SLC40A1 SLC43A2 SLFN5 SMAD1 SNCAIP SOX4 SPARCL1 STAB2 STAT1 SULF2 TGFA TGFBR2 TMEM123 TMEM140 TNFSF10 TRIM56 UBD UNC5B VPS36 WASHC4 WFS1 XRRA1 YPEL3 ZMYND8 ZNF292 ZNF521

Column: 41556_2022_866_MOESM4_ESM.xlsx-16-Unnamed_8
Caption: from nine patients with a neoplasm and nodal FL samples from ten patients (Fig. **1**)  Supplementary Tables 1–23
Genes (140): ADAR AFDN ALDH3A2 ANGPT2 ANKRD12 APOL3 ARL6IP1 ARRDC2 BAMBI BCAR3 BTN3A2 BTN3A3 C1S CALHM6 CARMIL1 CCDC71L CD74 CD99 CDH13 CDKN1B CDKN1C CEP135 CEP68 CNTRL CR1L CREBRF CTSH CTSK DEPP1 DPYSL2 EFNB2 EMID1 ENTREP1 EPSTI1 FAM171B FHDC1 FLRT2 FMOD FN1 FOXC2 FOXP1 GAB1 GBP4 GDF10 GIMAP1 GIMAP4 GIMAP6 GIMAP8 GTF2I H1-0 H4C3 HDAC7 HHEX HIP1 HLA-A HLA-B HLA-C HLA-DMA HLA-DQB1 HLA-DRA HLA-E HLA-F IFIT2 IFIT3 IL3RA IMP3 ITPR2 ITPRID2 JAG1 KANSL1 KITLG LIFR LMO4 LTBP2 MAP3K1 MARCKS MEIS2 MEOX2 MET MIS18BP1 MLLT3 MTRFR MVB12A MYCBP2 MYLIP NFIA NR2F2 NSD1 NUDT4 NUPR1 PABPN1 PARP14 PBX1 PCMTD1 PIK3IP1 PLAAT4 PLEKHJ1 PNISR PNRC1 PRCP PSMB8 PSMB9 PURA PYCARD QKI RAMP1 RASGRP3 RASSF9 RESF1 RFC1 RNF213 RNH1 RSBN1L SFRP1 SH3BP5 SLFN5 SMAD1 SNCAIP SOX4 SPARC ST6GAL1 STAT1 SULF2 THY1 TJP1 TMEM123 TMEM140 TMOD3 TNFSF10 TRIM56 TSPAN18 UBD UBTF USP53 WASHC4 XAF1 YPEL3 ZBTB38 ZNF385B ZNF521

Column: 41556_2022_866_MOESM4_ESM.xlsx-16-Unnamed_15
Caption: from nine patients with a neoplasm and nodal FL samples from ten patients (Fig. **1**)  Supplementary Tables 1–23
Genes (36): ARL6IP1 CALHM6 CCND1 DEPP1 DNAJA1 DNAJB1 ERICH1 GIMAP8 HLA-A HLA-E HSP90AA1 HSPA1A HSPA1B HSPB1 HSPH1 IL32 JUN LRRC55 MARCO MEOX2 MTRFR MYO1C NPB NR2F2 PER3 PYCARD RNH1 SLC27A3 SMAD1 TMCC3 UBB UBC UBD UNC13A VGLL4 ZFP36L1
